Paper: PMC10134423
Gene lists read by software from the paper's tables and supplementary files (Rummagene). Names were converted to human gene symbols, whatever the organism studied; row order is not kept.

Column: WJG-29-2241.nxml--Unnamed_0
Caption: biomarkers. Sensitivity and specificity are usually higher when the three are used jointly (Table **3**)  Cell-free RNA involved in pancreatic cancer diagnostic and prognosticsERBB2CDKN2ASMAD4TP53EGFRPBRM1KMT2DRNF43TP63MTORNRASHRASBRCA1BRCA2PALB2GPC1PFAAOPNT+TIMP-1CPA4MUC5 ACC4BPAOPNTIMP-1NGALARG2LYVE-1TFF1REG1A
Genes (25): ARG2, BRCA1, BRCA2, C4BPA, CDKN2A, CPA4, EGFR, ERBB2, GPC1, HRAS, KMT2D, LCN2, LYVE1, MTOR, NRAS, PALB2, PBRM1, REG1A, RNF43, SMAD4, SPP1, TFF1, TIMP1, TP53, TP63

Column: WJG-29-2241.nxml--Unnamed_3
Genes (23): ADAMTS1, APC, BNC1, BRCA1, CDKN1C, CDKN2A, CLEC11A, DNMT1, DNMT3A, EYA2, GSTP1, IKZF1, KCNK12, MGMT, MLH1, NEUROG1, PGR, RARB, SFRP2, SST, TAC1, TFPI2, WNT5A
